Source: Rummagene, which extracts columns of genes from supplementary tables. Genes are given as human symbols even where the study used another organism, and not in the table's order.

Genes (6): BRCA2 DICER1 ERCC3 FANCA NF1 RYR1
Column: S0016672317000015sup001.docx-1-Gene
Caption: click here to view supplementary material

Genes (10): ABCA12 ACAD11 APC DMXL1 DNMT1 HECW1 HLCS LRP2 NOX1 TULP4
Column: S0016672317000015sup001.docx-2-Gene
Caption: click here to view supplementary material

Genes (18): ABCA7 CACNA1A CCDC86 CHRNG CYP2D6 DDX11 FARSA FOXD4L3 GBA1 MCCC2 MSH6 MTCH2 NLRP12 OLIG1 PTPN21 SERPINI1 SLC5A7 TPTE2
Column: S0016672317000015sup001.docx-3-Gene
Caption: click here to view supplementary material

Paper: PMC6865140
